Paper: PMC5464341
Source: Rummagene, which extracts columns of genes from supplementary tables. Genes are given as human symbols even where the study used another organism, and not in the table's order.

Column: PRP2-5-e00312-s001.docx-0-Genes
Caption: qPCR for each gene with 1:10, 1:100, 1:1,000 and 1:10,000 dilutions of cDNA (Table **S1**)  Table S1. Primers and probes used for qPCR confirmation of expression changes for selected transcripts in macaque liver. Primers and probes were designed using the Universal ProbeLibrary (Roche). Table S2. qPCR confirmation of transcript expression in livers from SIVmac239‐infected male macaques and age‐matched male controls  Click here for additional data file
Genes (9): PSME1, ISG15, HERC5, PSMB10, ACTB, HPRT1, HERC6, PSME2, GAPDH

Column: PRP2-5-e00312-s001.docx-1-Gene
Genes (6): PSMB10, PSME1, PSME2, ISG15, HERC5, HERC6
